Paper: PMC7100912 (part 1 of 2)
Gene lists read by software from the paper's tables and supplementary files (Rummagene). Names were converted to human gene symbols, whatever the organism studied; row order is not kept.

Column: EMS85677-supplement-Suppl__Tables_1_8.xlsx-Table_2-Supplementary_Table_2_Nanostring_gene_expression_profiling_of_TCM_cells_separated_by_secretion_assay
Caption: (pooled in three groups) and 678 differentially expressed genes were identified (Fig. 1d and **Suppl. Table 1**)
Genes (558): ABCB1 ABL1 ADA AHR AICDA AIRE APP ARG1 ARG2 ARHGDIB ATG10 ATG12 ATG16L1 ATG5 ATG7 ATM B2M B3GAT1 BATF BATF3 BAX BCAP31 BCL10 BCL2 BCL2L11 BCL3 BCL6 BID BLNK BST1 BST2 BTK BTLA C1QA C1QB C1QBP C1R C1S C2 C3 C4BPA C5 C6 C7 C8A C8B C8G C9 CAMP CARD9 CASP1 CASP10 CASP2 CASP3 CASP8 CCL11 CCL13 CCL15 CCL16 CCL18 CCL19 CCL2 CCL20 CCL22 CCL23 CCL24 CCL26 CCL3 CCL4 CCL5 CCL7 CCL8 CCND3 CCR1 CCR10 CCR2 CCR5 CCR6 CCR7 CCR8 CCRL2 CD14 CD160 CD163 CD164 CD19 CD1A CD1D CD2 CD209 CD22 CD24 CD244 CD247 CD27 CD274 CD276 CD28 CD34 CD36 CD3D CD3E CD4 CD40 CD40LG CD44 CD46 CD48 CD5 CD53 CD55 CD58 CD59 CD6 CD7 CD70 CD74 CD79A CD79B CD80 CD81 CD82 CD83 CD86 CD8A CD8B CD9 CD96 CD99 CDH5 CDKN1A CEACAM1 CEACAM6 CEACAM8 CEBPB CFB CFD CFH CFI CFP CHUK CIITA CISH CLEC4A CLEC4E CLEC5A CLEC6A CLEC7A CLU CMKLR1 CR1 CR2 CRADD CSF1 CSF1R CSF2 CSF2RB CSF3R CTNNB1 CTSC CTSG CTSS CUL9 CX3CL1 CX3CR1 CXCL1 CXCL10 CXCL11 CXCL12 CXCL13 CXCL2 CXCL8 CXCL9 CXCR1 CXCR2 CXCR3 CXCR4 CXCR6 CYBB DEFB1 DEFB103A DEFB103B DEFB4A DPP4 DUSP4 EBI3 EDNRB EGR1 EGR2 ELP1 ENTPD1 EOMES ETS1 FADD FAS FCAR FCER1A FCER1G FCGR2A FCGR2B FCGRT FKBP5 FN1 FOXP3 FYN GATA3 GBP1 GBP5 GFI1 GNLY GP1BB GPI GPR183 GZMA GZMB GZMK HAMP HAVCR2 HFE HLA-A HLA-B HLA-C HLA-DMA HLA-DMB HLA-DOB HLA-DPA1 HLA-DPB1 HLA-DQA1 HLA-DQB1 HLA-DRA HLA-DRB1 HLA-DRB3 HRAS ICAM1 ICAM2 ICAM3 ICAM4 ICAM5 ICOS ICOSLG IDO1 IFI16 IFI35 IFIH1 IFIT2 IFITM1 IFNA2 IFNAR1 IFNAR2 IFNB1 IFNG IFNGR1 IFNL1 IFNL2 IGF2R IKBKB IKBKE IKBKG IKZF1 IKZF2 IKZF3 IL10 IL10RA IL11RA IL12A IL12B IL12RB1 IL13 IL13RA1 IL15 IL16 IL17A IL17B IL17F IL18 IL18R1 IL18RAP IL19 IL1A IL1B IL1R1 IL1R2 IL1RAP IL1RN IL2 IL20 IL21 IL21R IL22 IL22RA2 IL23A IL23R IL26 IL27 IL2RA IL2RB IL2RG IL3 IL32 IL33R IL36R IL4 IL4R IL5 IL6 IL6R IL6ST IL7 IL7R IL9 ILF3 IRAK1 IRAK2 IRAK3 IRAK4 IRF1 IRF3 IRF4 IRF5 IRF7 IRF8 IRGM ITGA2B ITGA4 ITGA5 ITGA6 ITGAE ITGAL ITGAM ITGAX ITGB1 ITGB2 ITLN1 ITLN2 JAK1 JAK2 JAK3 KCNJ2 KIR3DL1 KIR3DL2 KIR3DL3 KIT KLRB1 KLRC1 KLRC2 KLRC3 KLRC4 KLRD1 KLRF1 KLRF2 KLRG1 KLRG2 KLRK1 LAG3 LAIR1 LAMP3 LCK LCP2 LEF1 LGALS3 LIF LILRA1 LILRA2 LILRA3 LILRA4 LILRA5 LILRA6 LILRB1 LILRB2 LILRB3 LILRB4 LILRB5 LITAF LTA LTB4R LTB4R2 LTBR LTF LY96 MAF MALT1 MAP4K1 MAP4K2 MAP4K4 MAPK1 MAPK11 MAPK14 MAPKAPK2 MARCO MASP1 MASP2 MBL2 MBP MCL1 MIF MME MR1 MRC1 MS4A1 MSR1 MUC1 MX1 MYD88 NCAM1 NCF4 NCR1 NFATC1 NFATC2 NFATC3 NFIL3 NFKB1 NFKB2 NFKBIA NFKBIZ NLRP3 NOD1 NOD2 NOS2 NOTCH1 NOTCH2 NT5E PAX5 PDCD1 PDCD1LG2 PDCD2 PDGFB PDGFRB PECAM1 PIGR PLA2G2A PLA2G2E PLAAT4 PLAU PLAUR PML POLR1G POU2F2 PPARG PPBP PRDM1 PRF1 PRKCD PSMB10 PSMB5 PSMB7 PSMB8 PSMB9 PSMC2 PSMD7 PTAFR PTGER4 PTGS2 PTK2 PTPN2 PTPN22 PTPN6 PYCARD RAF1 RAG1 RAG2 RELA RELB RORC RTRAF RUNX1 S100A8 S100A9 S1PR1 SELE SELL SELPLG SERPING1 SH2D1A SIGIRR SKI SLAMF1 SLAMF6 SLAMF7 SLC2A1 SMAD3 SMAD5 SOCS1 SOCS3 SPP1 SRC STAT1 STAT2 STAT3 STAT4 STAT5A STAT5B STAT6 STING1 SYK TAGAP TAL1 TAP1 TAP2 TAPBP TBK1 TBX21 TCF4 TCF7 TFRC TGFB1 TGFBI TGFBR1 TGFBR2 THY1 TICAM1 TIGIT TIRAP TLR1 TLR2 TLR3 TLR4 TLR5 TLR7 TLR8 TLR9 TNF TNFAIP3 TNFAIP6 TNFRSF10C TNFRSF11A TNFRSF13B TNFRSF13C TNFRSF14 TNFRSF17 TNFRSF1B TNFRSF4 TNFRSF8 TNFRSF9 TNFSF10 TNFSF11 TNFSF12 TNFSF13B TNFSF15 TNFSF4 TNFSF8 TOLLIP TP53 TRAF1 TRAF2 TRAF3 TRAF4 TRAF5 TRAF6 TYK2 UBE2L3 VCAM1 VTN XBP1 XCL1 XCR1 ZAP70 ZBTB16 ZEB1

Column: EMS85677-supplement-Suppl__Tables_1_8.xlsx-Table_4_A-Unnamed_23
Caption: (pooled in three groups) and 678 differentially expressed genes were identified (Fig. 1d and **Suppl. Table 1**)
Genes (222): AADAC ACSL6 ADAM12 ADAP1 AFDN ALOX5 AMIGO2 ANK3 APOBEC3H ARC ARHGAP31 ASCL2 ATP10A AUTS2 B4GALNT3 BATF3 BHLHE40 BMPR1A C10orf105 C17orf58 C3 CA2 CASS4 CCL20 CCL3 CCL3L3 CCL4 CCL4L2 CCL5 CCSAP CD226 CD24 CD40LG CD72 CD83 CD84 CDH23 CFH CLCF1 CLIC4 CLIC5 CLU COL5A3 COL6A3 CRIM1 CSF1 CSF2 CTSB CXXC5 CYP27B1 DLG5 DNAJC6 DPP4 DRC9 DSEL DUSP5 DYRK3 EDARADD EGLN3 ELOVL4 ENC1 ENTPD2 ETS2 F3 FAM186B FASLG FBXO10 FERMT2 FES FST FURIN FUT7 GAB3 GFPT2 GJB2 GLUL GNA15 GNLY GOLIM4 GPC1 GPR171 GPR35 GPR87 GSE1 GZMB HECTD2 HEG1 HIVEP3 HOPX IFNG IGF2 IL10 IL11 IL13 IL17A IL17F IL18RAP IL2 IL22 IL23A IL23R IL26 IL3 IL31 IL4 IL4I1 IL5 IL9 ITGAM ITPRIPL2 JADE3 JAM3 KCTD15 KIAA1217 KIF2C KIFC3 LATS2 LGALS3 LIF LINGO4 LRP12 LST1 LTA MAPKAPK2 MCAM MCTP2 ME1 MID2 MREG NCEH1 NEDD4L NEFM NFIL3 NINJ1 NKG7 NPIPB15 NT5E NTRK2 OLFM2 PAK3 PAX2 PCID2 PDGFA PIGV PLAU PLEK PLEK2 PLXNA2 PLXNC1 PRF1 PROZ PRR5L PSMD5 PTCH1 PTGER2 PXDC1 QPCT RAB20 RAD50 RAI2 RARG RASGEF1A RBFOX2 RDH8 RGS16 RGS2 RGS3 RILP RIN3 ROR2 RORC RRAD RTL5 SAPCD2 SCN8A SDC4 SEMA7A SERPINE1 SERPINE2 SLAMF7 SLC12A8 SLC22A4 SLC4A10 SMOX SNTB2 SNX33 SOX13 SPN SRD5A3 STXBP1 TBX21 TG TGFB1 TGM5 THBS1 THEM5 TLCD1 TMCC3 TMEM273 TNF TNFSF10 TNFSF14 TNFSF8 TPBG TREH TSHZ3 UEVLD USP46 VCL VDR VPS13C XCL1 XCL2 XIRP1 XYLT1 ZBED2 ZBTB16 ZDHHC11 ZDHHC11B ZFR2 ZNF365 ZNF443

Column: EMS85677-supplement-Suppl__Tables_1_8.xlsx-Table_4_A-Unnamed_25
Caption: (pooled in three groups) and 678 differentially expressed genes were identified (Fig. 1d and **Suppl. Table 1**)
Genes (380): ABCA7 ABCC10 ABHD17A ABLIM1 ABTB1 ACAP1 ACOT8 ACTG2 ADCY7 ADD1 ADTRP AKAP7 ALDH16A1 AMMECR1 AMN1 ANKS3 ANKZF1 APBB1 ARG2 ARHGAP25 ARHGAP9 ARHGDIB ARHGEF5 ARPC1B ARSA ASB8 ATG2A ATP6V0A1 ATXN7L1 BASP1 BAZ2B BBC3 BCAT1 BCL3 BMERB1 BMF BPGM BTN2A2 C17orf107 C19orf12 C9orf72 CAMKK1 CAMSAP1 CARD16 CASP1 CASP8 CASP9 CAT CBX4 CCDC28A CCDC61 CCM2 CCR8 CD38 CD5 CD7 CDC42EP2 CDCA7 CDCA7L CDYL2 CENPQ CERKL CHAMP1 CHST2 CHTF18 CIAO3 CLCN6 CLDN1 CLEC2B CLIP1 CLNK CNKSR2 CNKSR3 CNN2 CNPPD1 COG4 COMT COMTD1 COQ6 CORO1A CORO1B CORO6 CPM CPSF1 CREBRF CSF2RB CTDSP2 CTLA4 CTTN CXCR5 CYFIP2 CYSLTR1 CYTH1 DDX4 DET1 DNAJA4 DNAJB1 DUSP1 EEIG2 EGR4 ELAC2 ENDOD1 ENTPD1 ENTPD6 EPB41 EPHB6 ETHE1 EVC FAAH2 FADD FAM174B FAM76A FANK1 FASN FBXO4 FBXO41 FBXO44 FBXW5 FCRL3 FHIT FKBP8 FLOT2 FLT1 FNDC9 FOS FOXP3 GANAB GGT7 GIMAP1 GIMAP4 GIMAP6 GIMAP7 GIMAP8 GIPC1 GK GLRX GNG8 GPRIN3 GRINA GSDMD GZMM H1-10 HACD1 HAUS5 HDAC10 HDAC5 HDAC9 HEBP2 HERC1 HLA-DQA2 HPCAL4 HSPA1A HSPA1B HSPA1L HSPA6 HSPB1 HTATIP2 ICA1 ID3 IFIT2 IFNLR1 IKBKE IKZF2 IKZF4 IL1R2 INPP5F INSIG2 IRAG2 IRF3 ISG15 ITGA4 JOSD2 KBTBD11 KCNK1 KDM1B KIFAP3 KIFC2 KLHL17 KMT5C KRABD4 KRCC1 LASP1 LAYN LDLR LEF1 LETM2 LHFPL6 LIMA1 LIPT1 LMBRD2 LMF2 LNPK LPL LRRC32 LZTS2 MAFG MAGEH1 MAN2B2 MANSC4 MARCHF3 MARF1 MCTP1 MED25 MEGF6 MEN1 MFHAS1 MIIP MINK1 MMP10 MMUT MPG MSL3 MTFR1L MTHFR MVK MXD4 MYB MYO15B MZT2B NBEAL2 NCAPH NDUFS7 NEIL2 NINJ2 NLRP1 NMB NMRAL1 NRROS OMA1 OPTN ORC5 OSTM1 P2RY10 PARP10 PASK PBXIP1 PCBP3 PFKL PGM2L1 PHEX PHKB PHYH PIDD1 PIK3IP1 PITPNC1 PITPNM1 PJA2 PKN1 PLCL1 PLD2 PLD3 PLOD3 PLS3 POMGNT1 PPP1R16A PPP2R3B PRKACB PRKCQ PRMT9 PRR7 PRX PTGES2 PTK2 PTPRJ PUDP RAB33A RASA2 RASGRP4 RCBTB1 RFNG RGS14 RHBDD2 RND1 RNF125 RNF144A RPRD1A RRAGC RTKN2 RUBCN RYR1 S1PR1 SAMD9L SAMHD1 SBNO2 SCLT1 SCRN3 SENP7 SESN3 SFT2D1 SGSH SH3RF2 SHISA2 SIRPG SIRT6 SLC12A9 SLC25A15 SLC25A45 SLC26A11 SLC35H1 SLC37A1 SLC39A10 SLC7A11 SLC9A7 SMPD1 SNN SORBS3 SP110 SPHK2 SPSB1 SSBP4 ST8SIA1 STAC STAMBPL1 STING1 STK39 STOML1 SUSD1 TACC3 TADA3 TANGO2 TASL TBC1D10C TBC1D13 TBC1D4 TBC1D9B TCAF2 TECPR1 TEDC1 TENT5C THYN1 TIGIT TM7SF3 TMEM120A TMEM134 TMEM140 TMEM156 TMEM175 TMEM250 TMEM63A TNFRSF4 TNFRSF8 TOR2A TOX TRADD TRAF3IP3 TRAPPC1 TRPS1 TRPV2 TSHZ2 TSLIG3C TSPAN17 TSR3 TWF2 TXNIP TXNRD2 TYMP UBAC1 VAMP4 VAV3 VOPP1 WIPF1 YBX3 YPEL2 ZBTB14 ZBTB32 ZBTB38 ZC3H12D ZDHHC23 ZDHHC4 ZDHHC8 ZER1 ZFP69 ZNF184 ZNF331 ZNF510 ZNF512B ZNF517 ZNF718 ZNF831 ZSWIM3

Column: EMS85677-supplement-Suppl__Tables_1_8.xlsx-Table_4_D-Unnamed_0; EMS85677-supplement-Suppl__Tables_1_8.xlsx-Table_8_C-TF_Name
Caption: (pooled in three groups) and 678 differentially expressed genes were identified (Fig. 1d and **Suppl. Table 1**)
Genes (689): AHR AIRE ALX1 ALX3 ALX4 AR ARID3A ARID3B ARID5A ARID5B ARNT ARNT2 ARX ASCL2 ATF1 ATF2 ATF3 ATF4 ATF6 ATF7 ATOH1 BACH1 BARHL1 BARHL2 BARX1 BARX2 BATF BATF3 BBX BCL11A BCL6 BCL6B BHLHA15 BHLHE22 BHLHE23 BHLHE40 BHLHE41 BMAL1 BSX CDC5L CDX1 CDX2 CEBPA CEBPB CEBPD CEBPE CEBPG CLOCK CREB1 CREB3 CREB3L1 CREB3L2 CREB5 CREM CRX CTCF CTCFL CUX1 CUX2 CXXC1 DBP DBX1 DBX2 DDIT3 DLX1 DLX2 DLX3 DLX4 DLX5 DLX6 DMBX1 DMRT3 DPRX DRGX DUX4 DUXA E2F1 E2F2 E2F3 E2F4 E2F5 E2F6 E2F7 E2F8 EBF1 EGR1 EGR2 EGR3 EGR4 EHF ELF1 ELF2 ELF3 ELF4 ELF5 ELK1 ELK3 ELK4 EMX1 EMX2 EN1 EN2 EOMES EPAS1 ERF ERG ESR1 ESR2 ESRRA ESRRB ESRRG ESX1 ETS1 ETS2 ETV1 ETV2 ETV3 ETV4 ETV5 ETV6 ETV7 EVX1 EVX2 FEV FIGLA FLI1 FOS FOSB FOSL1 FOSL2 FOXA1 FOXA2 FOXA3 FOXB1 FOXC1 FOXC2 FOXD1 FOXD2 FOXD3 FOXF2 FOXG1 FOXH1 FOXI1 FOXJ1 FOXJ2 FOXJ3 FOXK1 FOXL1 FOXM1 FOXO1 FOXO3 FOXO4 FOXO6 FOXP1 FOXP2 FOXP3 FOXQ1 GABPA GATA1 GATA2 GATA3 GATA4 GATA5 GATA6 GBX1 GBX2 GCM1 GCM2 GFI1 GFI1B GLI1 GLI2 GLI3 GLIS1 GLIS2 GLIS3 GMEB1 GMEB2 GRHL1 GSC GSC2 GSX1 GSX2 HAND1 HBP1 HDX HENMT1 HES1 HES2 HES5 HES7 HESX1 HEY1 HEY2 HIC1 HIC2 HIF1A HINFP HIVEP1 HIVEP2 HLF HLX HMBOX1 HMGA1 HMGA2 HMX1 HMX2 HMX3 HNF1A HNF1B HNF4A HNF4G HOMEZ HOXA1 HOXA10 HOXA11 HOXA13 HOXA2 HOXA3 HOXA4 HOXA5 HOXA6 HOXA7 HOXA9 HOXB1 HOXB13 HOXB2 HOXB3 HOXB4 HOXB5 HOXB6 HOXB7 HOXB8 HOXB9 HOXC10 HOXC11 HOXC12 HOXC13 HOXC4 HOXC5 HOXC6 HOXC8 HOXC9 HOXD1 HOXD10 HOXD11 HOXD12 HOXD13 HOXD3 HOXD4 HOXD8 HOXD9 HSF1 HSF2 HSF4 HSFY1 HSFY2 ID2 ID4 IKZF1 INSM1 IRF1 IRF2 IRF3 IRF4 IRF5 IRF6 IRF7 IRF8 IRF9 IRX2 IRX3 IRX4 IRX5 IRX6 ISL1 ISL2 ISX JDP2 JUN JUNB JUND KLF1 KLF10 KLF12 KLF13 KLF14 KLF15 KLF16 KLF4 KLF5 KLF6 KLF7 LBX1 LBX2 LEF1 LHX1 LHX2 LHX3 LHX4 LHX5 LHX6 LHX8 LHX9 LMX1A LMX1B MAF MAFA MAFB MAFF MAFG MAFK MAX MAZ MBD2 MECOM MEF2A MEF2B MEF2C MEF2D MEIS1 MEIS2 MEIS3 MEOX1 MEOX2 MESP1 MGA MITF MIXL1 MLX MLXIP MLXIPL MNT MNX1 MSC MSX1 MSX2 MTF1 MYB MYBL1 MYBL2 MYC MYCN MYF6 MYOD1 MYOG MZF1 NANOG NEUROD1 NEUROD2 NEUROG1 NEUROG2 NFAT5 NFATC1 NFATC2 NFATC3 NFATC4 NFE2 NFE2L1 NFE2L2 NFIA NFIB NFIC NFIL3 NFIX NFKB1 NFKB2 NFYA NFYB NFYC NHLH1 NKX1-1 NKX1-2 NKX2-1 NKX2-2 NKX2-3 NKX2-4 NKX2-5 NKX2-6 NKX2-8 NKX3-1 NKX3-2 NKX6-1 NKX6-2 NKX6-3 NOBOX NOTO NPAS2 NR1D1 NR1D2 NR1H2 NR1H4 NR1I2 NR1I3 NR2C1 NR2C2 NR2E1 NR2E3 NR2F1 NR2F2 NR2F6 NR3C1 NR3C2 NR4A1 NR4A2 NR5A1 NR5A2 NR6A1 NRF1 NRL OLIG1 OLIG2 OLIG3 ONECUT1 ONECUT2 ONECUT3 OSR1 OSR2 OTP OTX1 OTX2 PAX1 PAX2 PAX3 PAX4 PAX5 PAX6 PAX7 PAX8 PAX9 PBX1 PBX2 PBX3 PDX1 PGR PHOX2A PHOX2B PITX1 PITX2 PITX3 PKNOX1 PKNOX2 PLAG1 PLAGL1 POU1F1 POU2F1 POU2F2 POU2F3 POU3F1 POU3F2 POU3F3 POU3F4 POU4F1 POU4F2 POU4F3 POU5F1 POU5F1B POU6F1 POU6F2 PPARA PPARD PPARG PRDM1 PRDM14 PRDM4 PROP1 PROX1 PRRX1 PRRX2 PTF1A PURA RARA RARB RARG RAX RAX2 RBPJ REL RELA RELB REST RFX1 RFX2 RFX3 RFX4 RFX5 RFX7 RHOXF1 RORA RORB RREB1 RUNX1 RUNX2 RUNX3 RXRA RXRB RXRG SCRT1 SCRT2 SHOX SHOX2 SIX1 SIX2 SIX3 SIX4 SIX6 SMAD1 SMAD2 SMAD3 SMARCC1 SNAI2 SOX1 SOX10 SOX11 SOX12 SOX13 SOX14 SOX15 SOX17 SOX18 SOX2 SOX21 SOX3 SOX30 SOX4 SOX5 SOX6 SOX7 SOX8 SOX9 SP1 SP100 SP2 SP3 SP4 SP8 SPDEF SPI1 SPIB SPIC SREBF1 SREBF2 SRF SRY STAT1 STAT2 STAT3 STAT4 STAT5A STAT5B STAT6 TAL1 TBP TBR1 TBX1 TBX15 TBX19 TBX2 TBX20 TBX21 TBX3 TBX4 TBX5 TBXT TCF12 TCF21 TCF3 TCF4 TCF7 TCF7L1 TCF7L2 TCFL5 TEAD1 TEAD3 TEAD4 TEF TFAP2A TFAP2B TFAP2C TFAP2E TFAP4 TFCP2 TFCP2L1 TFDP1 TFE3 TFEB TFEC TGIF1 TGIF2 TGIF2LX THAP1 THRA THRB TLX1 TLX2 TP53 TP63 TP73 TWIST2 UNCX USF1 USF2 VAX1 VAX2 VDR VENTX VEZF1 VSX1 VSX2 WT1 XBP1 YBX1 YY1 YY2 ZBED1 ZBTB12 ZBTB18 ZBTB33 ZBTB4 ZBTB49 ZBTB6 ZBTB7A ZBTB7B ZBTB7C ZEB1 ZFP3 ZFX ZIC1 ZIC2 ZIC3 ZIC4 ZKSCAN1 ZKSCAN3 ZNF136 ZNF143 ZNF148 ZNF16 ZNF189 ZNF200 ZNF219 ZNF232 ZNF250 ZNF263 ZNF264 ZNF273 ZNF281 ZNF282 ZNF317 ZNF322 ZNF333 ZNF33A ZNF35 ZNF350 ZNF354C ZNF382 ZNF384 ZNF41 ZNF410 ZNF415 ZNF416 ZNF423 ZNF45 ZNF454 ZNF467 ZNF519 ZNF524 ZNF528 ZNF574 ZNF589 ZNF621 ZNF639 ZNF652 ZNF653 ZNF669 ZNF675 ZNF684 ZNF691 ZNF692 ZNF71 ZNF713 ZNF740 ZNF75A ZNF784 ZNF8 ZSCAN16 ZSCAN22 ZSCAN26 ZSCAN31 ZSCAN4

Column: EMS85677-supplement-Suppl__Tables_1_8.xlsx-Table_6-Supplementary_Table_6_Nanostring_gene_expression_profiling_of_memory_T_cells_transduced_with_BHLHE40
Caption: (pooled in three groups) and 678 differentially expressed genes were identified (Fig. 1d and **Suppl. Table 1**)
Genes (573): ABCB1 ABCF1 ABL1 ADA AHR AICDA AIRE ALAS1 APP ARG1 ARG2 ARHGDIB ATG10 ATG12 ATG16L1 ATG5 ATG7 ATM B2M B3GAT1 BATF BATF3 BAX BCAP31 BCL10 BCL2 BCL2L11 BCL3 BCL6 BID BLNK BST1 BST2 BTK BTLA C1QA C1QB C1QBP C1R C1S C2 C3 C4BPA C5 C6 C7 C8A C8B C8G C9 CAMP CARD9 CASP1 CASP10 CASP2 CASP3 CASP8 CCL11 CCL13 CCL15 CCL16 CCL18 CCL19 CCL2 CCL20 CCL22 CCL23 CCL24 CCL26 CCL3 CCL4 CCL5 CCL7 CCL8 CCND3 CCR1 CCR10 CCR2 CCR5 CCR6 CCR7 CCR8 CCRL2 CD14 CD160 CD163 CD164 CD19 CD1A CD1D CD2 CD209 CD22 CD24 CD244 CD247 CD27 CD274 CD276 CD28 CD34 CD36 CD3D CD3E CD4 CD40 CD40LG CD44 CD46 CD48 CD5 CD53 CD55 CD58 CD59 CD6 CD7 CD70 CD74 CD79A CD79B CD80 CD81 CD82 CD83 CD86 CD8A CD8B CD9 CD96 CD99 CDH5 CDKN1A CEACAM1 CEACAM6 CEACAM8 CEBPB CFB CFD CFH CFI CFP CHUK CIITA CISH CLEC4A CLEC4E CLEC5A CLEC6A CLEC7A CLU CMKLR1 CR1 CR2 CRADD CSF1 CSF1R CSF2 CSF2RB CSF3R CTNNB1 CTSC CTSG CTSS CUL9 CX3CL1 CX3CR1 CXCL1 CXCL10 CXCL11 CXCL12 CXCL13 CXCL2 CXCL8 CXCL9 CXCR1 CXCR2 CXCR3 CXCR4 CXCR6 CYBB DEFB1 DEFB103A DEFB103B DEFB4A DPP4 DUSP4 EBI3 EDNRB EEF1G EGR1 EGR2 ELP1 ENTPD1 EOMES ETS1 FADD FAS FCAR FCER1A FCER1G FCGR2A FCGR2B FCGRT FKBP5 FN1 FOXP3 FYN G6PD GAPDH GATA3 GBP1 GBP5 GFI1 GNLY GP1BB GPI GPR183 GUSB GZMA GZMB GZMK HAMP HAVCR2 HFE HLA-A HLA-B HLA-C HLA-DMA HLA-DMB HLA-DOB HLA-DPA1 HLA-DPB1 HLA-DQA1 HLA-DQB1 HLA-DRA HLA-DRB1 HLA-DRB3 HPRT1 HRAS ICAM1 ICAM2 ICAM3 ICAM4 ICAM5 ICOS ICOSLG IDO1 IFI16 IFI35 IFIH1 IFIT2 IFITM1 IFNA2 IFNAR1 IFNAR2 IFNB1 IFNG IFNGR1 IFNL1 IFNL2 IGF2R IKBKB IKBKE IKBKG IKZF1 IKZF2 IKZF3 IL10 IL10RA IL11RA IL12A IL12B IL12RB1 IL13 IL13RA1 IL15 IL16 IL17A IL17B IL17F IL18 IL18R1 IL18RAP IL19 IL1A IL1B IL1R1 IL1R2 IL1RAP IL1RN IL2 IL20 IL21 IL21R IL22 IL22RA2 IL23A IL23R IL26 IL27 IL2RA IL2RB IL2RG IL3 IL32 IL33R IL36R IL4 IL4R IL5 IL6 IL6R IL6ST IL7 IL7R IL9 ILF3 IRAK1 IRAK2 IRAK3 IRAK4 IRF1 IRF3 IRF4 IRF5 IRF7 IRF8 IRGM ITGA2B ITGA4 ITGA5 ITGA6 ITGAE ITGAL ITGAM ITGAX ITGB1 ITGB2 ITLN1 ITLN2 JAK1 JAK2 JAK3 KCNJ2 KIR3DL1 KIR3DL2 KIR3DL3 KIT KLRB1 KLRC1 KLRC2 KLRC3 KLRC4 KLRD1 KLRF1 KLRF2 KLRG1 KLRG2 KLRK1 LAG3 LAIR1 LAMP3 LCK LCP2 LEF1 LGALS3 LIF LILRA1 LILRA2 LILRA3 LILRA4 LILRA5 LILRA6 LILRB1 LILRB2 LILRB3 LILRB4 LILRB5 LITAF LTA LTB4R LTB4R2 LTBR LTF LY96 MAF MALT1 MAP4K1 MAP4K2 MAP4K4 MAPK1 MAPK11 MAPK14 MAPKAPK2 MARCO MASP1 MASP2 MBL2 MBP MCL1 MIF MME MR1 MRC1 MS4A1 MSR1 MUC1 MX1 MYD88 NCAM1 NCF4 NCR1 NFATC1 NFATC2 NFATC3 NFIL3 NFKB1 NFKB2 NFKBIA NFKBIZ NLRP3 NOD1 NOD2 NOS2 NOTCH1 NOTCH2 NT5E OAZ1 PAX5 PDCD1 PDCD1LG2 PDCD2 PDGFB PDGFRB PECAM1 PIGR PLA2G2A PLA2G2E PLAAT4 PLAU PLAUR PML POLR1B POLR1G POLR2A POU2F2 PPARG PPBP PPIA PRDM1 PRF1 PRKCD PSMB10 PSMB5 PSMB7 PSMB8 PSMB9 PSMC2 PSMD7 PTAFR PTGER4 PTGS2 PTK2 PTPN2 PTPN22 PTPN6 PYCARD RAF1 RAG1 RAG2 RELA RELB RORC RPL19 RTRAF RUNX1 S100A8 S100A9 S1PR1 SDHA SELE SELL SELPLG SERPING1 SH2D1A SIGIRR SKI SLAMF1 SLAMF6 SLAMF7 SLC2A1 SMAD3 SMAD5 SOCS1 SOCS3 SPP1 SRC STAT1 STAT2 STAT3 STAT4 STAT5A STAT5B STAT6 STING1 SYK TAGAP TAL1 TAP1 TAP2 TAPBP TBK1 TBP TBX21 TCF4 TCF7 TFRC TGFB1 TGFBI TGFBR1 TGFBR2 THY1 TICAM1 TIGIT TIRAP TLR1 TLR2 TLR3 TLR4 TLR5 TLR7 TLR8 TLR9 TNF TNFAIP3 TNFAIP6 TNFRSF10C TNFRSF11A TNFRSF13B TNFRSF13C TNFRSF14 TNFRSF17 TNFRSF1B TNFRSF4 TNFRSF8 TNFRSF9 TNFSF10 TNFSF11 TNFSF12 TNFSF13B TNFSF15 TNFSF4 TNFSF8 TOLLIP TP53 TRAF1 TRAF2 TRAF3 TRAF4 TRAF5 TRAF6 TUBB TYK2 UBE2L3 VCAM1 VTN XBP1 XCL1 XCR1 ZAP70 ZBTB16 ZEB1

Column: EMS85677-supplement-Suppl__Tables_1_8.xlsx-Table_8_A-Unnamed_17
Caption: (pooled in three groups) and 678 differentially expressed genes were identified (Fig. 1d and **Suppl. Table 1**)
Genes (1289): AATF ABCA2 ABCA3 ABCF1 ABHD12 ABHD6 ABL1 ABLIM1 ABLIM3 ABR ABTB3 ACACA ACAD9 ACBD6 ACO2 ACSF3 ACSS1 ACTN1 ACTRT2 ACY3 ADAD2 ADAM15 ADAMTS1 ADAMTS17 ADAMTS6 ADAP1 ADARB1 ADAT2 ADCK5 ADCY3 ADGRB2 ADI1 ADK ADM ADORA2A ADPRHL1 ADSL AEN AFF1 AFG1L AGA AGFG2 AGPAT5 AGPS AHCYL2 AIG1 AK6 AKAP10 AKTIP ALDOA ALDOC AMZ1 ANAPC1 ANAPC13 ANGPTL2 ANKRD11 ANKRD12 ANKRD13D ANKRD18A ANKRD23 ANKRD28 ANP32A ANXA11 ANXA2R AP1S1 AP5Z1 APBB2 APBB3 APCDD1 APEH APOA5 ARGLU1 ARHGAP22 ARHGAP25 ARHGAP26 ARHGAP4 ARHGAP45 ARHGDIB ARHGEF12 ARHGEF2 ARHGEF7 ARID3B ARID5A ARID5B ARK2C ARL2 ARL4A ARL4C ARMC5 ARPC1B ARPP21 ARRB2 ARSA ARSG ASB13 ASB2 ASIC1 ASIC3 ASNS ASPSCR1 ASS1 ATG12 ATG3 ATG9B ATOSB ATP1A3 ATP6V0A1 ATP6V0A4 ATP6V1H ATXN2 AVL9 AXIN1 B3GALNT2 B3GNT3 BACE2 BACH2 BAHCC1 BAIAP2 BAP1 BAX BBC3 BCAR3 BCL11A BCL11B BCL2L11 BCL7A BCLAF1 BHLHA15 BHLHE23 BHLHE40 BHLHE41 BICRAL BIN1 BLK BLOC1S1 BLOC1S4 BMP7 BRD2 BROX BRSK2 BSG C11orf24 C15orf61 C15orf62 C19orf47 C19orf73 C6orf52 CACNA2D4 CACYBP CALR CALY CAMK2D CAMKK1 CANX CAPG CAPN10 CASP8 CBFA2T3 CBX4 CCDC126 CCDC24 CCDC33 CCDC57 CCDC6 CCDC86 CCDC88C CCDC97 CCL1 CCL25 CCND2 CCND3 CCNG2 CCNJL CCNYL1 CD101 CD151 CD164 CD226 CD248 CD28 CD300A CD3E CD3G CD47 CD55 CD7 CD70 CD72 CD79A CD81 CD8A CDC14B CDCA7 CDCA7L CDH13 CDK20 CDK4 CDK5RAP3 CDK6 CDKL4 CELF6 CELSR3 CEMIP CEP170 CFAP251 CFDP1 CH25H CHIT1 CHMP2B CHMP4B CHRAC1 CHRM4 CHRNB3 CHRND CHST15 CHSY1 CIBAR2 CILK1 CIRBP CISD2 CLCC1 CLCN6 CLN3 CLN6 CLPTM1L CLTC CLUH CMC1 CMTM3 CMTR2 CNPY3 CNTRL COA4 COL13A1 COPS7A COPS7B COQ8A CORO1C CORO6 CORO7 COX6C COXFA4L2 CPN2 CPT1A CREB5 CREBRF CRK CRY1 CRY2 CRYBB1 CRYBG1 CSNK2B CSRP1 CST7 CSTF1 CTDSP1 CTR9 CUL5 CUTA CUX2 CXCR5 CYFIP1 CYFIP2 CYP20A1 CYRIB DAZAP1 DBP DCAF1 DCAF11 DCDC2 DCK DDHD1 DDIT4 DDX18 DDX24 DDX39A DDX3X DEGS1 DENND2D DENND3 DENND4B DET1 DHODH DIABLO DIP2B DIPK2A DIS3L DLEC1 DLL4 DNAJB12 DNAJB6 DNAJC16 DNAJC3 DNM2 DNPEP DOC2A DOCK10 DOHH DPF1 DRC10 DTNBP1 DUS3L DUSP22 DUSP28 DVL2 DYM DYNC1LI1 E2F2 E2F6 EBAG9 ECHDC1 EEA1 EEF1AKMT1 EEFSEC EFEMP2 EFNA3 EHBP1L1 EHD1 EIF2S1 EIF4A1 EIF4E2 EIF5A2 ELAVL3 ELF2 ELMO1 EMC2 EML4 EMP1 ENOPH1 ENTPD5 ENTPD8 EPB41L4B EPOP EPS8L1 ERBIN ERLIN1 ERLIN2 ERP29 ESRRA ESYT1 ETV6 EVL EVPL EXOSC8 EXT1 F2RL3 FAABTP FADS2 FAIM2 FAM117B FAM120B FAM124A FAM133B FAM151A FAM156B FAM177A1 FAM240C FAM8A1 FAN1 FAS FASLG FBLN2 FBXO21 FBXO31 FBXO32 FBXO41 FCRLB FDXR FES FGF19 FGF9 FGR FKBP2 FKBP5 FLI1 FLNB FOSL2 FOXO6 FOXP1 FOXRED2 FRA10AC1 FRMD8 FRYL FSD1L FXYD2 G3BP1 G6PC3 GABARAP GAD2 GADD45A GADD45B GADD45G GAL GALK2 GALNT18 GALNT2 GAPDH GAS2L1 GAS7 GBE1 GCLC GEMIN4 GET4 GFM1 GFRA1 GGT5 GIPC1 GLB1L3 GLIPR2 GLOD4 GLRB GLRX GMCL1 GMDS GMFB GNA12 GNA13 GNAI2 GNG4 GNS GP5 GPN3 GPR143 GPR6 GPR62 GPR68 GPR84 GPX1 GRB10 GRB7 GRHPR GRIN1 GRIN2D GRIN3B GRK2 GRK6 GRK7 GRPEL1 GSC GSDME GSTO2 GTF2A1 GTF2H1 GTF3A GTPBP6 GUCY2D GUK1 GZF1 H4C16 H4C2 H6PD HABP4 HACL2 HADH HAP1 HAPSTR1 HECTD1 HEMK2 HENMT1 HERC5 HES1 HES6 HES7 HIBADH HIC1 HIF1A HIPK3 HIRA HLF HMGN2 HNRNPDL HNRNPF HNRNPL HOOK2 HPCAL1 HPF1 HPS3 HSDL1 HSF1 HSF2 HSPA12A HSPBAP1 HSPBP1 HSPE1 HUS1 IBA57 ICAM2 ID1 IDI1 IDS IER5 IFIT3 IFIT5 IFRD2 IFT140 IFT38 IGF1R IGFALS IGSF9B IKZF1 IKZF3 IL10RA IL17C IL21R IL26 IL2RA IL4R ILDR2 ILF3 ING1 ING5 INO80 INO80C INPP5A INPP5D IPPK IQSEC1 IRAG2 IRF4 IRS1 ISCA1 ISCU ISG15 ISG20 ITGA4 ITGA9 ITGAE ITGB2 ITIH3 ITPRID2 ITPRIP JADE1 JADE2 JAML JCAD JUN KANK4 KAT5 KAT6A KAT6B KCNAB2 KCNH2 KCNIP2 KCNIP3 KDM2B KDM3A KDM4B KDM4C KDM6B KHDRBS1 KIAA0319 KIAA1191 KIAA1671 KIF18B KIF1A KIFC1 KLC1 KLHDC3 KLHDC4 KLHL12 KRT1 LAMP1 LAMTOR1 LAP3 LAPTM4A LARGE2 LAX1 LCK LDAH LDB1 LDHA LDHB LDLRAD4 LEFTY1 LENG1 LFNG LIME1 LLGL2 LMNA LMNB2 LMO1 LNPEP LONP1 LPO LPXN LRFN4 LRP8 LRRC10B LRRC41 LRRC47 LRRC56 LRRC71 LSM14B LSM4 LSP1 LSS LTA LTBP3 LTBP4 LTV1 LY6H LY9 LYL1 LZTS2 M6PR MACIR MACROD1 MADD MAFK MAG MAML3 MAP2K1 MAP2K2 MAP2K3 MAP3K12 MAP3K7 MAP4 MAPK1 MAPKAPK3 MAPKAPK5 MAPRE2 MARCHF3 MARCHF6 MARVELD1 MAT2B MATK MAX MBLAC2 MBP MC1R MCCC1 MCM2 MCM6 MCRIP1 MDH1 MDM4 MEF2D MEGF6 MEPCE METTL13 METTL21A METTL23 MEX3B MEX3D MFHAS1 MFNG MFSD1 MGAT1 MGAT3 MGAT5 MICAL1 MICALL2 MICOS10 MIDEAS MIEN1 MIMS1 MKLN1 MKNK2 MLH1 MLST8 MNS1 MOB3A MOK MORN3 MOSPD3 MPV17 MRFAP1 MRPS10 MRPS15 MSANTD1 MSH5 MSL2 MTCH2 MTFP1 MTHFD1L MTNR1A MVB12A MVB12B MX2 MXI1 MYCBP2 MYEOV MYL4 MYLK MYO18A MZB1 NAA16 NAA38 NAA50 NAB2 NABP1 NAGLU NAMPT NAPA NAPG NAT10 NBN NCK1 NCOR2 NCR3LG1 NDC1 NDFIP1 NDUFB9 NEIL1 NET1 NEURL2 NFIX NFX1 NHSL3 NIBAN3 NKIRAS1 NKPD1 NKX6-2 NLGN1 NLRC5 NMRAL1 NNMT NOG NOL8 NOP14 NOP56 NOTCH3 NPL NPM1 NR1D1 NR6A1 NREP NRN1 NRTN NRXN3 NSG1 NSMCE4A NSMF NT5DC4 NT5M NTMT1 NTNG2 NUCB2 NUCLEOLIN NUDCD2 NUDCD3 NUMBL NUP210 OBI1 OLA1 OR10P1 OSBPL5 OSBPL8 OSM OTULIN OXSM P2RX1 P2RX4 P2RY6 P4HB PABPC1 PACC1 PADI1 PAFAH1B3 PAFAH2 PAGR1 PAIP2 PALD1 PARP1 PARVB PATZ1 PC PCGF1 PDE4A PDE4D PDE9A PDGFB PDHB PDIA5 PDLIM1 PDP2 PEBP4 PELI2 PER1 PES1 PET117 PFKFB3 PFKP PFN3 PGM2 PGRMC2 PHF19 PHF3 PICALM PIGW PIK3CD PIK3IP1 PIK3R3 PIK3R5 PIKFYVE PIM3 PIMREG PIP4K2B PIP4P1 PKN1 PKNOX1 PKP1 PLA2G4B PLD6 PLEC PLEKHF1 PLEKHF2 PLLP PLPBP PMEPA1 PMS1 PMVK PNLDC1 POFUT2 POLD2 POLE4 POLG POLM POLR1A PPAN PPARGC1B PPIA PPIF PPIH PPM1A PPM1M PPP1R11 PPP1R37 PPP2R3C PPP2R5C PRAM1 PRDM15 PREX2 PRKAG2 PRKCG PRMT2IP PRMT7 PRPF3 PRPF40B PRR5 PRR7 PRSS38 PRUNE2 PSMB10 PSMD14 PSMD9 PSME3 PTEN PTGR3 PTMA PTPN18 PTPN22 PTPN23 PTPN3 PTPRA PTTG1IP PUM2 PWP2 PXDN PYY QDPR QSOX1 QSOX2 QTMAN RAB21 RAB29 RAB3A RAB5A RAB7A RAB8B RABL3 RAD23A RAD23B RAD50 RAD52 RAD9A RAF1 RALGDS RANBP3 RAP1GAP2 RAP1GDS1 RAPGEF1 RARA RASA3 RASGRP1 RASGRP2 RASSF1 RASSF4 RASSF5 RBBP4 RBM28 RBM33 RBMS1 RBSN RCC1 RCCD1 RCOR2 REEP3 RELB REPIN1 RESF1 RETNLB REV3L REXO4 RFESD RFX5 RGCC RGS10 RGS14 RGS16 RGS3 RGS9BP RHBDD1 RHBDF2 RHEBL1 RHOF RILPL2 RIMOC1 RMI1 RNASEH1 RNASEH2A RNF122 RNF157 RNF20 RNF215 RNF4 RNF44 RORA RPF2 RPIA RPL22 RPL27 RPLP2 RPP38 RRP9 RSPH1 RTN4RL2 RTP5 RUNX1 S100A4 S100Z SAE1 SARDH SASH3 SBK1 SBNO2 SCAF11 SCAMP4 SCAP SDHAF3 SEC24A SEC31B SECTM1 SELENON SELPLG SEMA4C SEMA4D SENP8 SEPTIN2 SERF2 SERPINF1 SERTAD2 SETD7 SETDB2 SF3B1 SGSH SH3BP5 SH3KBP1 SHANK1 SHC3 SHISA2 SHISA5 SHLD2 SHMT2 SIPA1L1 SIRT1 SIVA1 SKOR1 SLA SLAMF1 SLC16A7 SLC17A9 SLC1A4 SLC20A2 SLC22A31 SLC25A25 SLC25A26 SLC25A36 SLC25A37 SLC25A45 SLC25A51 SLC29A1 SLC29A4 SLC2A8 SLC33A1 SLC35B2 SLC36A1 SLC38A1 SLC38A12 SLC3A2 SLC41A1 SLC43A3 SLC60A2 SLC6A6 SLC7A5 SLC9A1 SLFN12L SLIT1 SLITRK5 SLX4IP SMAD2 SMAD3 SMAD7 SMARCAD1 SMARCC1 SMC3 SMDT1 SMG6 SMG9 SMIM3 SMIM7 SMPD1 SNAI2 SNRNP35 SNRPE SNU13 SNX9 SOCS2 SOS1 SOWAHD SOX12 SPACA9 SPAG8 SPART SPATA2 SPG21 SPHK1 SPMAP2 SPNS1 SPON2 SPOUT1 SPPL3 SPRED1 SPRED2 SPTBN1 SPTBN4 SRC SRRM1 SSBP2 SSBP4 ST3GAL1 STARD7 STAT1 STAT6 STC2 STK10 STK17A STK17B STK39 STMN1 STX12 STX6 SUB1 SUN5 SUPT16H SURF6 SYCP2 SYNCRIP SYNE1 SYNE3 SYNGAP1 SYPL1 SYT5 SYTL3 TACC1 TAF4B TAF6L TAFA5 TAGLN2 TARBP1 TBC1D12 TBC1D13 TBC1D15 TBC1D5 TBCB TBCEL TBL1X TBX21 TC2N TCF3 TCF7 TCFL5 TCHH TDRD12 TDRP TEAD1 TEDC1 TEF TENT4A TESK1 TEX10 TEX2 TEX264 TEX44 TFDP1 TFF3 TGFBR2 TGFBR3 TGFBRAP1 THAP7 THAP8 THEMIS2 THNSL1 THRA THUMPD3 TIAM1 TIGD2 TIMM10B TIMM22 TM2D3 TM4SF20 TMA16 TMC6 TMCC2 TMCO1 TMEM123 TMEM131L TMEM14C TMEM154 TMEM18 TMEM185B TMEM248 TMEM41B TMEM65 TMEM70 TMEM87B TNFAIP3 TNFRSF14 TNFRSF21 TNFRSF4 TNPO2 TNRC6C TOB2 TOGARAM2 TOM1 TOMM20 TOMM34 TOP1MT TOR4A TOX2 TP53I11 TPRG1 TRAF1 TRAF3IP2 TRAP1 TRAPPC9 TRIM2 TRIM25 TRIM26 TRIM27 TRIM71 TRIM8 TRMO TRMT112 TRMT6 TRPM2 TSC22D2 TSC22D3 TSKU TSPAN14 TSTD2 TTC21B TTC39C TTC7B TTLL4 TTLL8 TUBB1 TUBB4B TWF2 TXLNB TXN U2SURP UBAC1 UBALD1 UBAP2 UBAP2L UBASH3B UBE2D3 UBE2J1 UBE2Q1 UBE2R2 UBE2S UBE2T UBQLN1 UCP2 UFSP2 UHRF2 ULBP3 ULK3 UNC93B1 UNK UNKL UQCC6 USP13 USP18 USP24 USP3 USP32 USP36 USP37 USP4 USP44 USP9X UST UTP25 UVSSA VAC14 VASH1 VAT1 VEZT VKORC1 VMP1 VPS26A VPS26C VPS37C VWCE WASHC4 WDR26 WDR41 WDR6 WDR81 WNT1 WNT10A WNT8B WT1 WWP2 XIRP1 XPA XXYLT1 YARS1 YBX1 YDJC YTHDF1 YWHAQ ZAP70 ZBED3 ZBED4 ZBTB18 ZBTB21 ZBTB35 ZBTB40 ZC3H12D ZC3H18 ZC3H3 ZC3H4 ZCCHC2 ZDHHC13 ZDHHC5 ZFP36 ZFP36L1 ZFP36L2 ZFP64 ZFPM1 ZFYVE28 ZMYM2 ZMYND12 ZNF146 ZNF22 ZNF248 ZNF26 ZNF263 ZNF292 ZNF367 ZNF395 ZNF407 ZNF414 ZNF469 ZNF507 ZNF526 ZNF57 ZNF598 ZNF696 ZNF750 ZNF84 ZNRF2 ZNRF3 ZP1 ZSCAN25 ZZZ3
